Gene lists read by software from the paper's tables and supplementary files (Rummagene). Names were converted to human gene symbols, whatever the organism studied; row order is not kept.

Genes (103): KIRREL1, PTGER3, RNF103, HHIP, EPO, MXD1, GADD45B, RTL4, GREB1L, SPATA9, VSTM4, PEX5L, WTAP, CEMIP2, NR4A2, HIF1A, FCAR, CYCS, PROM1, MUC22, NUP210L, CD83, CDKN1A, WNT11, IL1B, NFKBIZ, HNF4G, EREG, UMODL1, TXLNB, SOCS3, NAMPT, PIM3, ACTRT3, SLC22A4, SSH1, PLG, ZNF503, OR2C3, OIP5, ICAM1, MSR1, AVPI1, VEGFA, KRTAP4-9, NLGN4Y, CTAGE1, NFKBID, UBE2J1, VEGFD, PLIN2, UBR4, MAP3K8, ALDH7A1, TENT5C, DUSP2, NOS1, AREG, PBX1, ZBTB21, SRRD, TAMALIN, CFAP210, IER3, PHACTR1, CDKL4, MT1E, PTGS2, TP53INP2, CHST2, UTP23, C4orf51, PDE4D, PROC, CXCL8, CSRNP1, PMAIP1, PIR, ATF3, INSIG1, AKAP5, CREM, TNFAIP3, AQP9, CFAP100, PPIF, G0S2, MT2A, MUCL1, KRTAP3-3, ATP1A1, MT1X, PFKFB3, ZNF90, BCL6, ADIG, CYTL1, BCL2A1, RPL31, CFHR4, NFIL3, KRTAP13-3, OR2M2
Column: 12920_2015_87_MOESM2_ESM.xls-the_same_tendency_mRNAs-GENE_SYMBOL

Genes (12): USF1, SPI1, TAF1, E2F1, JUND, NRF1, ELF1, YY1, FOS, MYC, CTCF, MAX
Column: 12920_2015_87_MOESM5_ESM.xlsx-MG5-8vsN1-4_core_lncRNA_TF-Transcription_factor

Genes (694): CASP12, ZNF670, PPP1R3F, OR51B5, OTP, PDE4D, SPATA9, CDKL4, SPMIP3, EGFR, ESYT3, RAX, PLPP7, ANKRD60, HBE1, ZNF614, ERC1, LIN28B, PROM1, PLG, TMEM220, MYL1, FGF5, AVPI1, RNASE12, NUGGC, SHISA9, TENT5C, MT1E, CST11, PRR9, OR12D2, TAAR2, AEN, AFDN, HAS1, ZNF326, SHANK2, TMEM44, PSORS1C1, ZNF703, MISP, MAN2A2, DBN1, C5, LAMC2, TRPM8, MRPL46, ACTRT3, DDX25, ALDH7A1, MXD1, PDZRN3, SLC29A1, C15orf61, INSIG1, GRK5, POLR1E, PRSS41, PNLIPRP2, DUSP2, KRTAP4-8, NCAPG2, PPFIA2, OR10G8, CACNA1B, SIX2, EPHA3, KERA, VSTM2A, OR51A7, NFKBIZ, NFIL3, VEGFD, PKHD1, KRTAP13-1, PLEKHG1, PDE6H, TMCO2, PRG4, EPB41L5, BICC1, GZF1, APLN, TREML4, SNRPC, EHF, IFRD2, OR1Q1, ART1, ANKRD65, ENO4, PFAS, CRHR1, S100A7, LRRTM1, TCFL5, CYCS, L1CAM, FCAR, LYZL1, PIANP, DUOX2, RAI2, BSPH1, ZNF90, PLPPR4, QKI, CTAGE1, SLC5A12, ULBP2, DGKG, KCNE5, NTSR1, MAS1L, MSR1, FUBP3, AWAT2, MAPK8, GAGE1, GRK7, THBS3, KRTAP13-2, WFDC8, CHST2, IGSF21, SLC28A1, HIF1A, MAGEA6, THSD7B, SLC34A2, LRRC49, ALG3, PLEKHH1, PBX1, TTC36, WDR43, VSX1, CAMSAP1, REEP1, SOX13, HLA-DRB5, SLC1A4, ADGRG4, OR1L6, IRX2, RAPGEF2, ZDHHC11, TSC1, PTPRJ, ADIG, DPYSL4, CDKN1A, SRRD, USP2, PCLO, INPP5F, PYY, AREG, FIMP1, ABL2, DNAI2, RDX, EPB41L4B, STRA6, ZBTB21, ETV1, H3C6, ZDHHC11B, C4orf36, FBXL7, OR6P1, MTFR2, ERBB3, CTNND2, CREM, CAPN9, SATB2, CFAP53, HDGFL3, SCNN1G, ATF3, LRIT2, RNF103, DEFB134, PPIF, FSD2, CCKAR, GTSE1, MRGPRF, PRXL2C, TTBK1, DMXL2, CRYGN, LMCD1, TRHR, KLK10, CXCL8, ADAMTS14, SNTG1, DDIT3, KIRREL1, SDCBP2, MYF6, RPS24, LAMA3, KIF14, OR52I2, ZNF836, DACH1, IL1B, KCNK10, TAMALIN, UBE2J1, HNF4G, PLEKHG4, MUC12, MGLL, EPHX4, DUSP5, LRRC1, MAFB, BMP8B, KCNC1, CELSR3, CACYBP, NXN, FNDC5, TACR3, PEX5L, TPSAB1, NR4A2, ICOSLG, TFAP2A, PCDH15, SLC18A1, FZD1, ZBTB3, CCDC54, MUC1, OR5W2, NSD2, NALF2, LAMTOR3, PIM3, OIP5, IER3, TXLNB, KRTAP4-9, TRIM67, GLT6D1, UGT2B10, OR1K1, PITX2, ARMH4, BRIP1, CCZ1, RSPH14, MC5R, KPNA7, CTLA4, CD83, C1QTNF8, YY2, GINS2, TSLIG1, ZBTB32, ARHGEF7, NAMPT, MIEF1, PIGR, SPAG17, CACNG6, CA7, WTAP, CAPN14, C1QTNF1, IGSF3, NCR1, SLC27A2, NR2F6, HERC3, INSRR, NPAS2, PMAIP1, RTL1, CFAP43, EXOC3L2, FZD10, PATE4, SPECC1, C1orf21, LOC391322, EBF1, DAB2IP, KRT222, DPY19L1, ZNF503, SPINK5, RNF139, TPPP3, KLF11, RAB42, MUC22, OR1A1, PLA2G4C, RENBP, ADH1A, IQCF5, LCE4A, FETUB, SOST, SLC38A12, SLC44A5, H2AB2, CHEK2, KRTAP17-1, BCL6, UROC1, CNTLN, KRT36, TERF2IP, FRAS1, PROC, RETN, EMP2, GREB1L, BCL2A1, EGFLAM, HOMER1, GIPC2, TMEM14B, PHTF2, PROKR2, RBMY1B, CCL19, LCE3C, OR1A2, FXYD7, CLDN6, RGS8, STXBP6, PRAMEF15, OR10J5, NYAP2, GPR50, FRY, EGLN3, ZXDB, PHACTR1, PACRGL, MAMLD1, HSD17B14, TP73, GRM5, ADAM29, KIAA1671, TRIM2, FSIP2, CSRNP1, NLGN3, C16orf96, GH2, NIM1K, TMEM223, NCR3LG1, ARPC4-TTLL3, DOK5, HJV, UCN2, MNAT1, PTGER3, SSTR5, NMU, FLT1, EPO, UMODL1, OR10T2, FBXL2, MECOM, SMYD3, CCL26, RGS21, POPDC3, APOLD1, TRAPPC3L, AKAP4, FLT4, NLGN4Y, TACR1, PLAC1, REG3A, COCH, MCMDC2, NKD2, ZNF778, CCDC141, GPR39, INTU, PCDHGC5, KCNK5, SNAP91, TANC1, C4orf46, PROM2, PRAMEF2, CSN2, SLC52A3, SLC22A24, CELF5, MPPED1, OR52B2, PAPSS2, INPP5J, IGSF11, OR10H5, SANBR, SFRP5, ITSN1, ANKRD17, WNT11, PCDH10, CELA3B, SLC14A2, TRAM1L1, TEX36, SIPA1L3, SFXN1, CSTL1, PRODH2, LETM2, TMEM184A, DNAJB1, HNRNPA0, ZNF749, ZFPM2, BAIAP3, PACSIN3, ANXA8L1, PCDHGC4, ALG2, RAD51AP1, ZAR1L, ADAMTS16, TSSK2, PLIN2, ECHDC3, FGF9, ATP4A, LY6G6C, SYCP2, PPP2R2C, RBM44, GPX6, BCL3, ICAM1, PHF13, ARHGEF37, OR2C3, SUCNR1, KIF19, PRAMEF1, POLR3A, ATP1A1, SPATS1, OR51I1, ADGRL2, ZNF415, ANAPC15, AQP9, IRAG1, NUP210L, CIDEA, GRXCR1, TP63, LHFPL6, CLEC7A, NEK10, LPO, NEU4, DISP3, CFAP210, UBE3D, VWA5B1, ENDOU, GAL, PAQR4, TRO, TMEM177, EQTN, CNOT6L, PTGS2, OGN, LRRIQ3, CIROZ, NR0B2, CLEC4G, CFAP100, GULP1, CHRNB2, S100A5, PCDHB5, ATP1A4, THNSL2, MIIP, TNFRSF11A, CLSTN2, PRIM2, MUCL1, FLACC1, BTN1A1, IMPG1, TTLL6, EREG, SOCS3, KRTAP3-3, PFKFB3, FOXF2, NR6A1, SSH1, LCE5A, MT1X, HHIP, CFHR4, TCP1, OSBPL1A, HEPACAM2, VWCE, C4orf51, SLC22A11, MED21, HCRTR1, HNF1A, VSTM4, KLK8, PCDHB1, TET1, TMEM231, NFKBID, PPIP5K1, ZBTB8A, FAM170B, GAPDHS, TRIML2, TNFAIP3, ARHGAP40, BNIP1, ADAM23, KANK1, THBS2, CTAG2, HEPN1, CTIF, G0S2, FAM187B, SETD7, F8, ZNF530, IL1RAPL2, PRSS35, RSPO3, LHX6, B9D1, ARRDC3, NT5C1A, BSND, TPP2, SAMD4A, UTP23, OR8D1, RALGPS1, LIMK1, MND1, OR2G2, ABI3BP, DRC11, MT1H, IGSF23, SLC38A1, KCNQ4, CADM1, TDRD10, MIER1, C1R, GOLGA6C, AKAP5, KIF6, GDNF, RPL31, NOS1, ELAPOR2, CEP55, KNCN, EFNB2, MYZAP, MT2A, ADAM21, RBM7, CYTL1, TEX264, HAND1, CFAP300, MAP3K8, LUZP4, SPATA7, OR2M7, PIR, UBR4, HYAL3, PRPS1, VEGFA, PRSS37, NPHP1, TP53INP2, CENPK, SLC66A2, LHFPL3, HFM1, SLC26A7, GRK4, FGF1, VGLL2, TACC2, SERPINB3, H3C15, IQGAP3, CC2D2A, CBY3, RTL4, GADD45B, LRRC34, TMEM255B, RND3, FOLR2, EFCC1, TARS2, GSTT1, NOVA1, NQO2, HSPB3, PSMC2, INSR, RASGEF1B, MAP3K7CL, LDHC, DEFA6, SYPL1, SYN1, ARHGAP5, OPN1SW, PEDS1, KCNK12, PRAME, DCD, MAST2, RFTN2, RET, SPAG16, PTCH2, L3MBTL3, FGF20, BMAL2, RFX8, MOV10L1, CEMIP2, EYA1, XRCC2, SLC22A4, ETFBKMT, TOP2A, APOBEC3H, S100A2, USP26, OR2M2, USB1, UGGT2, PROSER2, PRELID3A, P2RY4, MYO3A, MELTF, SRGAP2C, KRT84, TTC6, PTGER1, SLC45A2, MPP2, AMHR2, KRTAP10-4, TECPR2, KRTAP13-3, PFKFB1, COL27A1, PRR27
Column: 12920_2015_87_MOESM1_ESM.xls-MG1-4_VS_N1-4_differnce_mRNAs-GENE_SYMBOL

Genes (284): MTFP1, HIF1A, CHST2, SLC22A4, FTHL17, PDLIM1, NFIL3, DMRTC1, IGF2BP3, C5AR1, FHL2, BPGM, RGS18, AJAP1, KRTAP4-9, ASAP2, ZNF90, SAMSN1, PCYT1B, DOCK6, ENC1, HHIP, RBPMS2, VEGFD, CSRNP1, ZNF239, CDKL4, SLC43A2, CEMIP2, JUNB, CREM, SOD2, EGR1, CFAP210, MALRD1, VEPH1, NFKBIA, OIP5, IL1R2, ADIG, CFAP100, ITSN1, NOS1, IL1B, NFKBID, HIC1, TCEAL9, ALDH7A1, KRTAP3-3, SIRPB2, PER3, NR4A3, THBS4, LCA5L, GNG11, KRTAP13-3, SPMIP7, WTAP, GREB1L, SELP, PLEK, GPR183, PTX3, CYP1B1, CTAGE1, VSTM4, SPATA9, ZNF2, CYTL1, HBEGF, ZNF503, CXCL8, SLA2, BTG2, C4orf51, CLEC1B, HES1, STUM, NEXN, H3C10, ASTL, EGR4, LSMEM1, TAMALIN, RGS6, SLC12A1, TRIM29, AKAP5, FTH1, MFAP3L, NOCT, PTGER3, PIM3, FNDC7, ABLIM3, SERPINB2, PTGFRN, CD200, LTBP1, RNF208, NLGN4Y, RPL31, LRRC7, SSH1, AVPI1, CLU, SNCA, KIRREL1, OR2C3, CDKN1A, SNTG1, CCL3L3, A2M, UBR4, GADD45B, ACTRT3, TRIB1, CFHR4, SMIM3, DUSP2, CCL4, MPL, ST7, ANKRD18B, WNT11, TXLNB, OR2M2, NFKBIZ, HEMGN, NLRP6, MXD1, ANKRD9, PAPOLB, ETV3, TIPARP, SPX, RGS1, CTDSPL, TNFAIP6, ST6GAL2, HNF4G, MYL9, LY6G6F, TNNC2, HYAL1, PVALB, CDC20B, TTC7B, TPRA1, TDRP, PROS1, RNF103, LSS, TNF, MAFF, FCAR, CLIC4, PBX1, BCL6, MAP3K8, SLC35E4, SFRP4, GCSAML, PROC, CXCL5, DNM3, TCHH, RBM38, MUC22, LEKR1, PCSK6, PDE4B, PPBP, ABCC4, PTGS2, COL2A1, OSM, MLH3, SOCS3, ZNF331, GMPR, THBS1, NT5M, PCDHB9, TREML1, FSHR, GABARAPL1, ZCWPW2, CXCL3, PIR, TP53AIP1, MAFG, ZBTB21, P2RY12, H2AC6, PLPPR3, PMAIP1, RAB27B, PLIN2, BTBD19, LRRC34, BCL2A1, MT1X, FRMD5, DMTN, CXCR4, VEGFA, AQP9, PRKAR1B, MT2A, ELOVL7, PLG, PEX5L, IER3, FGD2, SMOX, PPIF, CYCS, CMTM5, PFKFB3, ABCC3, CD69, LMNA, SLC2A3, DNAH14, AREG, DDIT4, TRIL, SRRD, PDE4D, TENT5C, PPP1R15A, PHACTR1, CD83, TFPI, EGF, ATF3, G0S2, MT1E, CXCL2, INSIG1, PLAUR, NUP210L, UBE2J1, ARL5B, PRKG1, SH3BGRL2, TNFAIP3, EREG, ICAM1, CXCL1, MSR1, ATP1A1, STON2, PRTFDC1, CCL3, PTCRA, UTP23, ARHGAP29, ARHGAP6, GP1BB, PPP1R14A, MUCL1, PHLDA1, OR5AK2, RTL4, FOSL2, NR4A2, UMODL1, NINL, NAMPT, EPO, TP53INP2, HCAR3, B4GALNT2, CACNA1S, CMTM2, CLDN5, ARL4C, PROM1, TNIP3, CCL20, AKAP19, ETS2
Column: 12920_2015_87_MOESM1_ESM.xls-MG5-8_VS_N1-4_differnce_mRNAs-GENE_SYMBOL

Genes (166): ILF2, CELA3B, OR1Q1, RIOX2, PITX2, PRR4, PPFIA2, TRIM2, LEPROT, KLK10, AFDN, HDAC9, SOX3, LHX6, DHRSX, TRIM48, KCNMA1, TRO, CACNG6, VSX1, PRSS37, NSD2, SLC25A25, DCTN5, CNP, KIF26B, FSIP2, THAP6, GINS3, CTAG2, UCN2, INPP5J, CASP12, PRDX4, SESTD1, NEO1, NYAP2, LPO, TXNDC15, SYN1, OR2M7, PALM3, PCNX2, TRAPPC2, INSRR, CCDC13, MIIP, NPHS1, SPMIP3, LAMTOR3, TNFRSF11A, GREB1L, LRRTM1, RET, LYZL1, TMEM255B, PLA2G4E, FRAT1, CRYZL1, TAS2R20, FGF1, ATP4A, POLR3A, KRT36, ZNF703, HERC3, ETV1, SRRD, ADAMTS14, PHTF2, SFXN1, CHRNB2, GRXCR1, SANBR, ZDHHC11B, NOP56, RNASE12, LRIT2, PACRGL, ATP2B2, C1QTNF1, MYCT1, CCL26, PARVB, CACNB4, OR13C3, CNKSR1, ZNF530, NPHP1, INHA, MRO, LCE4A, CLSTN2, TCP1, IL17A, ALG3, HBE1, ABCC6, LY6G6F, ZFPM2, HSPB3, LHFPL3, TMEM59, LRRC49, RTL1, DHDDS, CAPN9, TMPRSS7, GABRR2, ADAMTS16, ECEL1, DCN, SLC34A2, TP63, EIPR1, VSX2, GAPDHS, DDIT3, PPP2R1B, MYZAP, SOWAHB, PTGR1, SPAM1, MAP9, CMTM5, USP2, MDFIC, CAPN14, CIROZ, CACNA1B, HSPA8, TARS2, MYO3A, TK2, FOXF2, PDZRN3, TTC28, STUM, HTR1D, VEPH1, DLL4, ETV4, GID8, OR6P1, ATRIP, ESYT3, MAS1L, TRAM1L1, THEM4, PCDHB5, DENND2C, PSORS1C1, KCNQ4, RAB14, ESRRG, ZNF284, WNT7B, SSTR5, ITIH2, CNTNAP4, CXCL1, TMCO2, MPPED2, HYAL1, SLC26A7, ITIH1
Column: 12920_2015_87_MOESM1_ESM.xls-MG1-4_VS_MG5-8_differnce_mRNAs-GENE_SYMBOL

Genes (12): DUSP2, G0S2, EREG, SLC43A2, PAIP1, PDE4B, GADD45A, SAMSN1, ARL4C, CSRNP1, GABARAPL1, SH3BP5L
Column: 12920_2015_Article_87.pdf-3-Gene_symbol

Genes (327): ZNF420, PRAMEF15, OR12D2, OR1N1, KRTAP9-1, CPSF4L, PRXL2B, ATP6V0C, KMT5A, PIANP, CASP2, RSPH14, TTLL5, AMOTL1, RAB32, TH, SSR4, SRSF3, PTPRZ1, WDR73, SSBP1, BCR, FOXF2, CTLA4, ZNF778, HNF1A, KRT15, TLCD1, ETV2, RHPN2, G0S2, UBE2D3, C11orf58, PAQR4, ZNF789, NANOS3, ODAPH, DNAJC27, TSACC, YWHAQ, MLF2, RAB2B, CCDC159, CYP2A7, NAXE, OR10G3, ACSF3, GGTLC2, PSMD10, NUAK2, ANKRD13A, ATP4A, STEEP1, CDHR4, ULK1, TPI1, AZIN1, LCE3E, ABCD1, ZNF599, PDZD4, KRT84, BCAP31, PPIA, SLC7A10, UBE2J2, SRGAP2C, ZSCAN10, PIERCE1, TREML4, TALDO1, BICDL2, SSTR5, SPP2, SRRM2, WTAP, CYP2A13, LAMA1, PINX1, CCDC157, UBE2B, RFX8, GLT6D1, SLC28A1, C1QTNF8, TACR1, LRRC1, ACSL1, ZNF394, NKD2, RIPPLY3, GDE1, NFKB1, LITAF, USP38, RPL23A, FAT2, CPN2, ATMIN, KTN1, MUC5AC, SOD2, C1orf74, OC90, UBE2Q2, BCAR3, ZC3H7B, DNMT3A, CIROZ, KLF10, TIPARP, GRIK4, DYNC2I1, PURB, FBXW5, MEI1, KRT75, PMS1, GUCY2D, TMED1, SWI5, SETDB1, PLEKHA7, PHB2, NPHP1, ZNF275, PDZRN4, IRAG1, BZW1, FFAR2, VIPR2, PDAP1, OTUB1, C1R, ALOX15B, ATP6V1C1, PSORS1C1, GAB1, HLA-DPB1, CIMIP2A, COL28A1, CXCL5, LIF, EFR3B, KRT6A, TNFRSF12A, SLC6A13, TRAF4, SLC6A8, NAPG, FXR1, KRT3, COG1, HLA-DMA, EBPL, SERPINB1, PHF5A, FHL2, DSTYK, CPTP, RRM1, TRAF3IP3, BBOF1, PCDHB1, RFX3, ZNF75A, EFNB2, MMEL1, ZNF451, LCE4A, TRPM8, TAS1R3, KREMEN2, ATG4A, RENBP, ZNF302, GAPDHS, ATF3, POLR1E, MINDY1, CELF5, MST1, CXCL8, TXNDC11, MSR1, OR2H2, OR1L6, TSLIG2, CYB5R4, SHISA8, USP5, TTC3, MTMR3, SKI, RPAIN, HBEGF, GREM1, HSP90AB1, DNAJC19, CACNA1H, DUSP28, CYSTM1, CC2D1A, ZNF646, ARL2BP, IRAK1, CDC27, PIGR, RILPL2, GOLM2, NDOR1, CXCL3, ZG16B, ADGRF4, TTN, MACROD1, ARPC1A, TTLL6, BAGE4, ZMAT3, TPTE, PIPOX, MFN1, TREM1, HLA-DPA1, NUP98, CREG2, TRIP13, RECK, ORMDL1, CLDN9, RABL2A, KDM2B, B4GALNT3, NRG4, TNFAIP2, RFC5, NRIP3, QPRT, SNU13, RNF113A, ZNF235, CYSRT1, NRARP, ANKMY1, AASS, XTBD1, NQO2, INTS11, ATP1B2, UQCR10, FMN1, OR12D3, DRC5, DMAP1, PRSS41, C1S, ZDHHC11, GOLGA2, DENND11, HK2, POLE4, KRT76, TGFBRAP1, HHLA1, RTN3, CLDN6, ATP13A3, ANKRD18B, RSKR, RNF223, NES, NF2, NEURL4, SUPT6H, PRPS1, OR10C1, COTL1, MIEF1, MORN1, PTPRJ, NMU, PRSS37, STX4, UNKL, MAS1L, MZT2A, CCDC141, CDC5L, MARK2, C4BPA, FLYWCH1, GLI2, TMC5, CXCL1, CTHRC1, SLC38A1, GBX1, CD69, FAM187B, GSTK1, INSIG1, PCDHGC5, TAOK3, ASGR1, BORCS6, PRR21, ARPC1B, TFRC, TPSAB1, LEKR1, LCE2B, PMPCA, FLACC1, TOB2, CCDC54, SERPINB9, BAALC, PRAMEF8, OR4S1, IZUMO1R, APOBEC3F, KDM4E, SERPINB6, BUD31, CCL19, PRAME
Column: 12920_2015_87_MOESM4_ESM.xls-MG1-4_vs_normal-Neighbor_gene_symbol

Genes (70): BUD31, BAALC, RAB32, CXCL1, ARHGEF2, SLC6A8, NRARP, LEKR1, SRRM2, SLC5A6, MPV17, ARPC1B, TAL1, PF4, TIPARP, CIMIP2A, LRIT3, KHDC4, PLA2G12A, EGF, CXCL3, ZG16B, AZIN1, BCAP31, SOD2, NDOR1, OR2B11, ZNF275, MCUB, PCDHB1, PPBP, PDGFA, ARPC1A, CXCL8, C1orf74, CYSRT1, NLRP3, G0S2, ATP6V0C, WTAP, GEMIN4, TNF, ACSL1, PF4V1, PURB, PPIA, LMNA, STIL, MTCH2, TREML4, PCDHGC5, LY6G6F, BBOF1, ATF3, RASSF5, SMG5, PCBP3, CXCL5, CXCL2, AHSP, PRKAR1B, ZNF789, TREM1, FLYWCH1, TMBIM1, FNBP4, TNS1, SERPINB9, CMPK1, TRAF3IP3
Column: 12920_2015_87_MOESM4_ESM.xls-MG5-8_vs_normal-Neighbor_gene_symbol

Genes (62): CXCL1, LCE3E, AMOTL1, UNKL, SSTR5, TMEM65, TMEM44, ACOT11, ODF2, CCL11, KDM4E, CXCL8, RPAIN, LCE4A, UBE2B, FOXF2, NTS, PTPRJ, ANKRD13A, GAB1, USP38, CPN2, GLE1, LCE2B, GRPEL2, CCDC141, RECK, UBE2Q2, PF4, TTC4, ATP4A, TATDN1, FAM187B, NPHP1, TYW2, XTBD1, C2orf68, MED8, GAPDHS, DNAJC19, CXCL2, CXCL5, ETV2, PF4V1, BBOF1, ORMDL1, ANKMY1, SLC37A1, CSNK1A1, PPBP, FFAR2, RFC5, TAOK3, NRG4, CXCL3, AVL9, PRR21, FXR1, TTN, ABCG1, PMS1, OR4S1
Column: 12920_2015_87_MOESM4_ESM.xls-MG1-4_vs_MG5-8-Neighbor_gene_symbol

Genes (27): SLC13A5, ALG3, C1S, DNMT3A, SOST, NUS1, WNT1, CTCF, CBLN2, PHKG1, MIEF1, PCDH10, TMEM106C, RENBP, TMEM114, DMKN, GTF3C5, EPB41L4B, SORCS2, PRSS35, ESR2, USP2, MOV10L1, BNIP1, KCNK5, PRAME, ECE2
Column: 12920_2015_87_MOESM6_ESM.xlsx-MG1-4vsN1-4_Lnc-TF-target_coreN-target_by_TF

Genes (41): CTCF, PTGER1, SOST, NUS1, ZNF280B, SLC13A5, ECE2, PRAME, C1S, TMEM106C, LTBP2, KCNK5, WNT11, RPRM, PCDH10, RND3, CBLN2, BNIP1, RAB2B, MOV10L1, GNAT1, BTBD17, PHKG1, FNDC5, MIEF1, EPB41L4B, DNMT3A, RGS4, WNT1, ALG3, CDKL4, GTF3C5, LGR6, ESR2, SRCIN1, PRDM9, DMKN, ZNF425, RENBP, USP2, PRSS35
Column: 12920_2015_87_MOESM6_ESM.xlsx-MG5-8vsN1-4_Lnc-TF-target_coreN-target_by_TF

Genes (27): MOV10L1, PRAME, EPB41L4B, BNIP1, QRFP, MIEF1, USP2, CTCF, PCDH10, ESR2, WNT1, TMEM114, C1S, RENBP, GTF3C5, DNMT3A, KCNK5, SORCS2, NUS1, PHKG1, ECE2, TMEM106C, PRSS35, ALG3, RND3, CBLN2, SOST
Column: 12920_2015_87_MOESM6_ESM.xlsx-MG1-4vsMG5-8_Lnc-TF-target_core-target_by_TF

Paper: PMC4380247
